Paper: PMC7477933
Gene lists read by software from the paper's tables and supplementary files (Rummagene). Names were converted to human gene symbols, whatever the organism studied; row order is not kept.

Column: Table_3.XLSX-diffSig2-Table_S3_Differentially_expressed_genes_DEGs_between_low-stromal_samples_and_high-stromal_samples
Caption: stromal-related DEGs were selected, including 316 up-regulated DEGs and 1 down-regulated DEGs (Figures 3B,D, **Table S3**)  Differentially expressed genes (DEGs) between low-stromal samples and high-stromal samples  Click here for additional data file
Genes (313): A2M, ABCB1, ABCC9, ABI3BP, ACKR1, ACTA2, ACTC1, ACTG2, ADAM19, ADAMTS2, ADAMTS4, ADAMTS5, ADCY5, ADGRA2, ADGRD1, AHNAK2, AKAP12, ANGPT1, ANK2, ANTXR1, AOC3, AQP1, ASPN, ATP1A2, ATP2B4, AXL, BGN, BMP4, BMP5, C1QTNF1, C1QTNF7, C1R, C1S, C3, C7, CALCRL, CALHM5, CAMK4, CCDC3, CCDC80, CCL19, CCL21, CCN2, CCND2, CD163, CD4, CD93, CDH11, CDH2, CES1, CFH, CH25H, CHRDL1, CHRDL2, CLIP3, CLMP, CNN1, CNTN1, COL10A1, COL14A1, COL15A1, COL16A1, COL1A1, COL1A2, COL4A1, COL4A2, COL4A4, COL5A1, COL5A2, COL6A1, COL6A3, COL8A1, COL8A2, COMP, CP, CPA3, CPED1, CPVL, CPXM2, CSDC2, CSF1R, CSF2RB, CTSC, CTSK, CTSS, CXCL14, CXCR4, CYBB, DAAM2, DACT1, DACT3, DCN, DDR2, DES, DIO2, DKK3, DPYSL2, ECM2, ECRG4, EDIL3, EDNRA, EDNRB, EFEMP1, EGFLAM, EHD2, ELN, EMILIN1, ENPEP, EPB41L2, EPHA3, ESR1, F13A1, F2R, FAIM2, FAT4, FBLN1, FBLN2, FBLN5, FBN1, FGF2, FGF7, FGL2, FHL1, FIBIN, FILIP1L, FLNA, FLNC, FLRT2, FN1, FOXF1, FRZB, FXYD6, GAS7, GEM, GFRA1, GGT5, GLT8D2, GREM1, GSN, HEPH, HEYL, HGF, HHIP, HLA-DQA1, HMCN1, HMCN2, HSPB6, HSPB7, HSPB8, HTRA3, IFI16, IGF2, IGFBP4, IGFBP5, IGFBP6, IGFBP7, IGLL5, IL33, IL7R, INHBA, IRAG1, ISLR, ITGA1, ITGA11, ITGA4, ITGA8, ITGA9, ITGBL1, JCHAIN, JPH2, KCNMA1, KCNMB1, KDR, KIAA1755, KIRREL1, LAMA2, LAMA4, LDB3, LMO3, LMOD1, LTBP1, LTBP2, LTBP4, LTF, LUM, LYZ, MAP1B, MASP1, MATN2, MEF2C, MFAP4, MFGE8, MGP, MMP2, MMRN1, MOXD1, MPEG1, MRC1, MRC2, MRGPRF, MSN, MSRB3, MXRA5, MYH11, MYLK, MYOC, NCAM1, NDNF, NEGR1, NES, NEXN, NFASC, NID1, NID2, NPY, NRP2, NT5E, NTRK2, NXPH3, OGN, OLFML1, OLFML2B, OLFML3, PALLD, PAMR1, PCDH10, PCDH18, PCOLCE, PCOLCE2, PDE5A, PDGFRA, PDGFRB, PEAK1, PECAM1, PGM5, PGR, PI16, PIEZO2, PLEKHG1, PLN, PMP22, PODN, POSTN, PRELP, PRKCB, PRKG1, PRRX1, PTGDS, PTGIS, PTGS1, PTPRC, RAB31, RARRES1, RASL12, RCAN2, RFTN1, RGS5, S100A4, SACK1D, SCN7A, SELE, SERPINE1, SERPINF1, SERPING1, SFRP1, SFRP2, SFRP4, SLC8A1, SLCO2B1, SLIT3, SOCS3, SORBS1, SPARC, SPARCL1, SPOCK3, SPON1, SSC5D, STC1, STRA6, SULF1, SVEP1, SYNE1, SYNPO, SYNPO2, SYT11, TAGLN, TCF21, TGFBI, TGFBR2, TGM4, THBS1, THBS2, THY1, TIMP2, TIMP3, TMEM119, TMEM130, TMEM200A, TMEM200B, TNS1, TNXB, TSPAN18, VCAM1, VCAN, VIM, VSTM4, WFDC1, WIPF1, WNT2, WSCD2, ZEB1, ZEB2, ZNF423

Column: Table_9.XLSX-OS-Table_S9_Survival_analysis_of_common_DEGs
Caption: analyses, including OS and RFS, were performed for hub gene identification among 45 DEGs (**Table S9**)  Survival analysis of common DEGs  Click here for additional data file
Genes (45): ACKR1, C1R, C1S, C3, C7, CCDC80, CCL19, CCL21, CD163, CD4, CFH, CH25H, COMP, CP, CPVL, CSF1R, CSF2RB, CTSC, CTSS, CXCR4, CYBB, FGL2, HLA-DQA1, IFI16, IGLL5, IL7R, ITGA4, JCHAIN, LTF, LUM, LYZ, MGP, MOXD1, MPEG1, NPY, PTGDS, PTPRC, RARRES1, S100A4, SELE, SERPING1, SFRP2, SOCS3, TGM4, VCAM1

Column: Table_2.XLSX-diffSig1-Table_S2_Differentially_expressed_genes_DEGs_between_low-immune_samples_and_high-immune_samples
Caption: found to be associated with immune score (244 up-regulated and 1 down-regulated) (Figures 3A,C, **Table S2**)  Differentially expressed genes (DEGs) between low-immune samples and high-immune samples  Click here for additional data file
Genes (237): ACKR1, AIF1, AOAH, APBB1IP, APOBEC3G, APOL1, ARHGAP9, B3GNT3, BIN2, BIRC3, BST2, C1QA, C1QB, C1QC, C1R, C1S, C3, C7, CARD11, CASP1, CCDC80, CCL19, CCL2, CCL21, CCL22, CCL5, CCR5, CCR7, CD14, CD163, CD2, CD247, CD27, CD37, CD3D, CD3E, CD3G, CD4, CD48, CD5, CD52, CD53, CD6, CD69, CD7, CD74, CD79A, CD84, CD86, CD8A, CD96, CFB, CFH, CFTR, CH25H, CHI3L2, CIITA, CLEC10A, COMP, CORO1A, CP, CPVL, CSF1R, CSF2RB, CST7, CTSC, CTSS, CX3CL1, CXCL1, CXCL10, CXCL13, CXCL17, CXCL2, CXCL9, CXCR4, CYBA, CYBB, CYP24A1, CYTH4, CYTIP, DAPP1, DKK1, DOCK10, DOCK2, DOK2, DUSP5, EPSTI1, EVI2B, FCGR3A, FCMR, FERMT3, FGD3, FGL2, FPR3, FYB1, GABRP, GBP1, GBP2, GBP4, GBP5, GPR183, GPRIN3, GPSM3, GZMA, GZMK, HAPLN3, HCK, HCLS1, HLA-DMA, HLA-DOA, HLA-DPA1, HLA-DPB1, HLA-DQA1, HLA-DQA2, HLA-DQB1, HLA-DQB2, HLA-DRA, HLA-DRB1, HLA-DRB5, HLA-F, ID1, IDO1, IER3, IFI16, IFI44L, IFIT3, IFITM1, IGLL5, IKZF3, IL10RA, IL16, IL2RB, IL2RG, IL32, IL7R, INPP5D, IRF4, IRF8, ITGA4, ITGAL, ITGAX, ITGB2, ITK, JAK3, JAML, JCHAIN, KRT13, KRT17, KRT23, KRT7, LAIR1, LAMP3, LAPTM5, LCN2, LCP2, LGALS9, LILRB4, LST1, LTB, LTF, LUM, LYZ, MGP, MMP7, MMP9, MOXD1, MPEG1, MS4A1, MS4A6A, MUC4, MX1, MYO1F, NCKAP1L, NCOA7, NPY, OLFM4, PARVG, PDZK1IP1, PIGR, PIK3CD, PLA2G2D, PLAAT4, PLEK, POU2AF1, PROM1, PSMB9, PTGDS, PTPN7, PTPRC, RAC2, RARRES1, RGS1, RUNX3, S100A4, S100A9, S100P, SAA1, SAA2, SAMD9L, SAMSN1, SASH3, SELE, SELL, SELPLG, SERPINB1, SERPING1, SFRP2, SLA, SLAMF7, SLAMF8, SLC34A2, SNX20, SOCS3, SPI1, SPIB, SPN, SRGN, TAGAP, TGM4, THEMIS2, TIGIT, TMC8, TMEM176A, TMEM176B, TNFAIP2, TNS4, TRAF3IP3, TRIM22, TRIM29, TYMP, TYROBP, UBD, VAV1, VCAM1, VNN2, WFDC2, ZAP70
